Paper: PMC3994003
Gene lists read by software from the paper's tables and supplementary files (Rummagene). Names were converted to human gene symbols, whatever the organism studied; row order is not kept.

Column: pone.0092088.s001.docx-0-Gene_symbol
Caption: RAD50 and SIRT6, miR-96 and TERF2IP and miR-15a and TATA box binding protein (TBP) (**Table S1**)  Selected miRNAs and their potential mRNA interactions. (DOCX)  Click here for additional data file
Genes (5): RAD50, TERT, SIRT6, TERF2IP, TBP

Column: pone.0092088.s006.docx-0-Gene_Symbol
Caption: Fold changes in relative expression appear in **Table S6**  Differential regulation obtained using the TaqMan Telomere extension array. (DOCX)  Click here for additional data file
Genes (13): TFRC, ACTB, HNRNPD, B2M, PPIA, HNRNPA1, HNRNPAB, HNRNPA2B1, HNRNPC, HMBS, TBP, PGK1, UBC

Column: pone.0092088.s006.docx-0-Gene_Symbol_1
Caption: Fold changes in relative expression appear in **Table S6**  Differential regulation obtained using the TaqMan Telomere extension array. (DOCX)  Click here for additional data file
Genes (14): TERF2, RAD50, MRE11, XRCC5, TNKS2, NBN, TERT, HNRNPF, TNKS, TINF2, TERF2IP, POT1, XRCC6, TERF1
